Paper: PMC3447166
Gene lists read by software from the paper's tables and supplementary files (Rummagene). Names were converted to human gene symbols, whatever the organism studied; row order is not kept.

Column: TOBIOCJ-6-103.nxml--Unnamed_0
Caption: **7**  Statistical Significance of the Time, Dose and Time * dose Interactions for the Cytokines which were Found to Respond in a Dose Dependant Manner. Based on an n=5 Biological ReplicatesPDGF-bbIL-13RANTESIL-5IL-10IL-12IP-10MIP-1a
Genes (19): FERMT1, AURKA, GDF15, BUB1, KIF20A, NEFM, BMP6, SUGCT, SLC16A9, TP53INP1, SPATA18, CENPA, HMGB2, CDC20, DAPK1, CCNB2, LMNB1, NEK2, INPP5D

Column: TOBIOCJ-6-103.nxml--Gene_Name
Genes (5): AURKA, CDC20, CCNB2, NEK2, BUB1

Column: TOBIOCJ-6-103.nxml--Unnamed_1
Genes (5): CXCL10, CCL5, IL10, IL13, IL5
